Paper: PMC5786318
Gene lists read by software from the paper's tables and supplementary files (Rummagene). Names were converted to human gene symbols, whatever the organism studied; row order is not kept.

Column: pone.0191839.s001.xlsx-Healthy_Speaker_Info-Subject; pone.0191839.s001.xlsx-Healthy_Speaker_Adaptation_Data-Subject
Caption: Individual speaker data.Individual speaker data by group including sex, age, PD severity, average fundamental frequency, pitch acuity scores, intelligibility scores, compensation magnitudes in cents, baseline variability in cents, and individual trial data for all adaptation conditions.(XLSX)  Click here for additional data file
Genes (10): ACRBP, ADAM2, BRDT, CAGE1, DDX43, DDX53, LIPI, PRSS50, SAGE1, SPA17
